Paper: PMC8233366
Gene lists read by software from the paper's tables and supplementary files (Rummagene). Names were converted to human gene symbols, whatever the organism studied; row order is not kept.

Column: 41467_2021_24046_MOESM6_ESM.xlsx-MS_results-Gene_names
Caption: (Fig. 3d), was unable to restore NMD activity (Fig. 3b and Extended Data Fig. **4**)  Supplementary Data 4
Genes (795): RPL15 ALG13 CAD CSTB OAT NCAPG PRMT5 GCN1 HSPA5 ERC1 ATP6V1B2 MYL11 SRPK1 DCD ELP3 ARG1 RPS13 RPS18 SNRPD2 HPRT1 FASN YWHAE TALDO1 DNAJC8 RPS3 XRN2 U2AF2 MOB2 CTTN PSMF1 TXNDC9 HNRNPM YWHAZ KLC1 TPP2 DDX42 ACAP2 RPL34 STIP1 COPE LTF GTF2B FHL1 NME1 HSPB1 CTSD SKA1 S100A7 EEF1B2 PSMD7 G3BP2 TSN ALYREF CAMSAP3 RNF20 PSMD3 BCLAF1 BTF3 VCP TXN GART MCM3 PSMA7 ACTG1 NCAPH FKBP3 PSMD4 PIP LARS1 COPS4 PEBP1 TGM1 SRSF4 H1-4 NCKAP1 CLTC PPP4R3A CIRBP PDIA4 TBCB PRPF6 RPL4 HNRNPC GSDMA CAPN2 MAPKAPK5 EIF4H ILF2 SBDS LRPPRC CD2AP TPT1 PPM1A TPM4 MLF2 LRRC47 SART3 TUBB4B NSUN2 PRPF31 YWHAQ CCT2 CSNK2A2 RPS3A PTPN11 TSNAX CCT7 FUS RPA1 CARM1 KHDRBS1 FSCN1 SBSN GEMIN4 CLUH RPS11 RPS24 REXO4 HARS1 SYNCRIP HNRNPDL HADHB ANXA1 ENO1 MAP1B PDCD5 DYNC1H1 RANGAP1 BOLA2 PCNA CBR1 CDC37 FABP5 RPL5 RPL7 ATP5F1A E2F7 RBM3 MAPK6 NACA HADHA RPS25 HAL PSME3 GOT2 PITPNB XRCC5 RPL35A TARDBP EIF3B GEMIN5 PRDX2 SARS2 SF3A2 STK38L DICER1 RPL13 ELAVL1 GAPVD1 MIS18A COPS5 BLMH HCFC1 GPS1 PSMD6 ARFGEF2 CAPZA1 SF3B4 DCP1A UBE2O NCCRP1 MAGED2 PSMA4 PRPF4 PRPSAP2 PFAS CAPZB PLS3 NOP58 COPA VCL XPO1 KPRP IRS4 MRPS11 PNP RPL11 LIAT1 SERPINB12 PSMB3 IPO7 GAPDH SEC31A PRPS1 LSM4 KPNA2 RPL23 SNRNP40 PSMB6 GANAB PARP1 UPF1 PRPF8 NELFB PGD RPS2 TAB3 U2SURP CUL2 PPIL4 MYH4 SF1 SEC23IP CORO1C AP3B1 ILF3 NT5C2 RFC4 S100A14 SMC3 CPA4 IPO8 CNBP TAGLN2 TAF15 ARRB2 ACTR1A DIABLO PPIB PSMD13 RPS28 SNRPD1 CADPS2 PFKFB3 ANP32A RPS23 MDH2 EXOSC6 DSC1 DDB1 RPS15A THRAP3 DNAJB11 OTUD4 LUC7L3 AKT2 RTRAF RPL31 UBE2L3 EIF3H TRIM28 UBA1 LYZ HSP90AA1 CPVL CS NONO PPIA PGK1 SEPTIN2 MCM5 IARS1 PSMD8 DBR1 EIF4A3 PPM1B KPNB1 HSPA4 FEN1 ACTB AZGP1 DHX15 HUWE1 NASP PSMB4 XIAP MANF GGCT CSTA PNN CAPN1 SF3A3 EIF5 PSMC2 HSD17B10 SRSF9 TCERG1 PSMA1 CLNS1A EDC3 C1QBP PSMD12 SRSF2 PCBP1 RTF2 ALDOA SLC25A6 MTA1 CNN3 EFTUD2 CAST EDF1 SEPTIN7 HDLBP USP15 SMG7 DPYSL2 PRDX4 CANX NELFCD API5 PCNP HNRNPH1 PTBP1 ADAR IMPDH2 EWSR1 MCM4 EEF1D PPA1 SLK SF3B1 RPL3 ZFYVE16 COPB1 WDR26 TACC3 EEF2 H4C1 SNRNP200 CSE1L IQGAP2 NPM1 MARCKS EIF4B POF1B EIF3A LMNB1 STUB1 NEK9 MYH9 CAP1 EPPK1 TGM3 PSPC1 KATNA1 SYNJ1 PSMC4 MYBBP1A XRCC6 PFKL DDX6 RPL12 CDK1 GPI DDX17 SPINDOC FBXO30 RBBP7 ARPC2 SMC1A CHERP RPSA PDIA3 SMU1 MYH10 SRSF7 SERBP1 RPL23A PABPC4 RPL13A CD2BP2 TAF4 CHMP1A ASNS RCL1 NAP1L1 EIF3I RARS1 TK1 CSRP2 RRM1 PTMA LRRFIP1 DHX38 PPP2R2A DOCK7 PAICS RPL9 TCP1 HDGF LUC7L2 DNAJA1 SPIN1 PTGES3 PSMA2 EPRS1 FKBP4 SMC2 CALR RPL38 ACACA ACLY RPS14 JUP NUDC P4HB RPS19 DDX1 RPS10 CALML5 HNRNPU CSDE1 SMG5 ATP1A1 HSPA4L PSMB2 PRKCSH RPS15 TRIM21 BYSL RBBP4 VARS1 DHX9 AP3D1 RUVBL1 UCHL1 PSMD9 ARL1 DSP CAT SF3B3 ATP6V1A SFPQ RPS7 TFG PSMB7 RPS17 VIM STMN1 FLII HNRNPD ACTN4 CDC5L ATP2A2 GSR PFDN2 RBM10 SMC4 TUBA1B PRDX6 NAA10 USP11 NUCLEOLIN YWHAB LMNA SAP18 RPL7A FUBP1 GTF2I DBN1 AHCY LTA4H STRAP MBD3 EEF1G RFC2 HOMER1 THOC3 IPO5 KIF5B PA2G4 CCT3 PARK7 CFL1 PKP1 DDX21 RBM39 SEPTIN9 HNRNPUL1 ERCC6L WARS1 PSMB5 SOD1 ISYNA1 ARHGDIA TJP2 IGF2BP1 HDAC6 CAPRIN1 RBM8A DPYSL3 HSPH1 RPS6 SNRNP70 HSPA8 EIF2S2 SARNP MYCBP CACYBP RPS12 PRMT1 PHGDH ZNF207 SNRPD3 SRSF1 SERPINA12 ABLIM1 FBL YBX3 USP7 PSMD1 U2AF1 APEX1 NDRG1 ROCK1 ACOT7 CCT5 RCN2 SUGT1 CMAS UBA2 MAP3K7 DSG1 HSP90B1 EDC4 MYH1 GDI2 LIMA1 CKAP5 TUFM HNRNPH3 PSMA3 MAT2A PEG10 LONP1 PRPF19 RPS16 HNRNPL PSMD14 NCAPD2 CCAR2 ARCN1 SNRPA1 ZRANB2 DCUN1D5 HSPD1 RPL27A SNRPC PSMD11 RPS27 PPP6R3 RNASE7 TBCA RPL35 NAA25 RPS5 NAA15 RACK1 ALDH18A1 OBI1 KLC2 XPO5 RAB7A ENSA CBX3 DNAJA2 TXLNA EIF6 RAB14 HNRNPUL2 PRPF3 WRNIP1 HNRNPA0 FUBP3 NAP1L4 SERPINB3 EIF3M BUB3 TUBAL3 EXOSC8 RPL24 LSM14A RPS20 TPI1 RBM6 HNRNPA2B1 MATR3 PRIM2 CTPS1 ROCK2 RPL10A PIN4 RPL19 TMPO RPL28 FLNB COPS3 IK PKM MARCKSL1 TARS1 CKM MAP4 SPAG9 PPP4R2 UBAP2L COPS2 PSMC3 YARS1 CNOT1 ANXA5 ALOX12B HTATSF1 EIF2S1 RBM17 SNRPA CCAR1 PUF60 POLR2B EIF3G PPP2R1A RPL14 PPAT ELP1 DARS1 EIF3D RPL17 PSMD2 CMBL GLRX3 PEPD DSTN RPL6 SSBP1 BAG2 PSMA5 IQGAP1 SLAIN2 SYNRG SF3B2 DNMT1 RPL30 PSMC5 DSC3 ADSS2 TP53 YEATS4 RCC2 EIF3E TXLNG HDAC1 MTHFD1L MCM2 RPS9 PSMB1 PSMG1 IVNS1ABP TMOD3 TPM1 UBE2M PPP1CC DDX5 CUL4B G3BP1 P4HA1 VBP1 YBX1 PBK SNAP29 TRAP1 MCMBP RPLP2 PDAP1 SHMT2 PDIA6 ECPAS S100A8 COPB2 TAB1 CASP14 MTA2 HNRNPA3 SUB1 RANBP1 EIF3L WDR77 TRIR NUDT5 STK38 YWHAH TUBB DDX20 MAPRE1 KHSRP RTCB ALDOC USP9X SKP1 DNAJB6 PSMA6 RPL18 RPL27 TKT CDSN XRN1 FARSA CIP2A SND1 PITHD1 UPF2 PRKDC DIAPH1 WDR17 EIF3F PTS ARHGEF10 CSK TBCE S100A9 FLNA DDX23 ANKFY1 SSB PSME1 PAF1 AASDHPPT DDX46 CCT4 HNRNPR ATP5F1B SRRT COPS6 CCT6A PRDX3 PFKP HSPA9 EZR PSMC1 TNRC6B RAN HSP90AB1 FANCD2 MCM6 GPHN FBXW7 EML4 ATP2A1 CAND1 GMPS TNPO1 FDPS TUT7 SEC13 PIGR ASPSCR1 APOD LARP1 GLOD4 EIF4G1 ENAH RPS8 PRDX1 SF3A1 LDHA ACIN1 MTHFD1 NCBP1 DHX36 SAE1 COPG2 AKAP12 DRG1 DNAJC7 RPL8 NSRP1 YWHAG DENR RUVBL2 LDHB TRIP13 PSMC6 CKB HNRNPF KPNA3 ADSL WDR91 TAB2 MCM7 GBF1 RAB10 CCT8 HNRNPK SRP14 ATXN10

Column: 41467_2021_24046_MOESM8_ESM.xlsx-Primers-Boehm_Kueckelmann_et_al_2021_-_Supplementary_Data_6_-_Primers
Caption: cell lines is described below and all cell lines are summarized in Supplementary Data **6**  Supplementary Data 6
Genes (8): LTAP1 RPLP0 ITGAE TMEM222 EEF1A1 SRSF2 RSRC2 SMG7

Column: 41467_2021_24046_MOESM7_ESM.xlsx-MS_results_Welch-t-Gene_names; 41467_2021_24046_MOESM7_ESM.xlsx-MS_results_Student-t-Gene_names
Caption: Supplementary Data 5
Genes (1109): DCD UBE2L3 PHB1 AP2M1 SLC1A5 TSTD2 SMARCC1 CUL4B MTHFD1L EFTUD2 CUL1 HNRNPUL2 PFKL SF3B6 AHNAK2 CDC37 MDC1 KRT18 NDRG1 EPRS1 CCAR1 TUFM COPS4 HNRNPL NEK9 CCAR2 H2AX TMEM97 YARS1 RPS17 KLC1 SSBP1 TJP2 IDE EIF3G EIF4G3 KIF1B ZCCHC3 YWHAE ARL1 BUB1B GPC4 NPEPPS LARP4 SEPTIN2 ARPC2 AKAP1 LAS1L PPP1R12A CCT5 DBN1 CAPN2 LDHA ZNF326 HNRNPM AFDN SMC2 STAU2 SUGT1 NME1 DDX1 HMGA1 SMARCA4 ILF2 SMG8 PAICS KIF20B LSM12 SPDL1 BLVRA HUWE1 SNRNP70 CFL2 CKAP4 RIF1 CCNT1 NAA15 PRRC2A MLH1 NCAPD2 XPO1 ARF5 HMGN4 MARCKS ATAD1 DDX39B RPL30 RARS1 DNTTIP2 ARHGAP17 LONP1 SCYL1 EIF4G1 KIF2A TECR EIF4A3 SDC1 CTBP2 HNRNPDL TFG USP9X MTREX BAG3 CLUH LMNA MATR3 TAF15 DDX20 ABCE1 RPN2 DYNLL1 RBM12 RNF40 CLTC SAFB2 YWHAH ACAT1 ZFR HK1 RPS6KA3 RPL11 TGM3 RPS2 PSMD6 ZFYVE16 FXR1 PPP2R2A NCBP1 RPA1 IMMT JUP AHCY PLAA VCP RPSA CORO1C PYCR2 NAMPT NUP153 SUGP2 SYMPK TMPO POLDIP3 VBP1 YTHDF2 COPZ1 RANBP1 TJP1 FABP5 RPL10A AP3B1 ATP5F1B GALK1 UCHL1 DSP RPL6 NUP93 RO60 CNN3 HCFC1 RPS11 AP2B1 CTPS1 COPE FEN1 USO1 HADHA PSMD2 MCM7 ENAH HSPA5 RPS8 ZYX NUP98 SNX2 CAPZA2 CNOT9 AIMP1 EIF2S2 PKN1 KPNA6 RACK1 LRPPRC TXLNA MACROH2A2 NSUN2 MRPS31 EPB41L2 WARS1 CPSF6 MYO1C RPL27 PHGDH ACTR1A PRPF8 REPS1 ECH1 MAP1B PRPF31 PAK2 CHD4 HNRNPA3 TRIR PPP2R1A PSIP1 ADAR TIMM44 SEPTIN7 GRPEL1 BRCC3 PSMC5 RRM2 COPS3 TP53BP1 PMS1 SUMO1 COQ8A PARK7 RFC2 NUP85 UNC45A UTP14A VPS35 CMPK1 IGF2BP3 TSFM ARPC4 AUP1 YTHDF3 ADRM1 RPL28 CCDC102A PSMB7 ZC3H11A CACYBP GNAS TPR SMCHD1 NONO NUP62 KARS1 EIF3H ACIN1 TRAP1 RRP1B DNM1L HNRNPK LMNB1 RPL18A MTA1 GSR TOP1 PSMD11 EIF3F SEC22B PFDN2 UBA2 EIF3M SEC16A PRDX6 EPPK1 PCNA ATP6V1A SRP14 DDX21 PRDX1 PNO1 TRIM25 PYGL SUPT5H GTF3C5 PDLIM1 ATP5PO SUPT16H SPTAN1 EDC4 MKRN2 PTBP1 ADNP SMG9 XRN1 PRKAG1 RFC3 UBAP2L S100A6 GART PSMC1 BCAS2 PSMD13 PFAS SAE1 IPO7 MKI67 CEP350 PDIA6 GEMIN4 WDR18 SLC25A6 DRG1 PAIP1 NUP214 TOP3B SLC25A11 PRPF3 SYNCRIP SLC25A1 PELO SLC25A5 PRDX2 BZW1 NUDT5 DYNC1LI1 PKM WDR36 CELF1 RHEB RPS24 RPS7 FDPS FKBP4 FKBP5 GPATCH1 RFC4 CLPP NUP107 ALDH1A2 BAG2 CASC3 DCAF7 SLAIN2 TYMP FUBP1 SNX27 LARP4B EWSR1 FDFT1 SNRNP200 BANF1 MGA CANX CKB EEF2 TCOF1 NCAPG BRIX1 ITPA NUP88 HSP90B1 TNPO3 LRRC47 PEG10 ILF3 DVL2 IGF2BP1 RBM27 DBNL NASP HNRNPH2 COIL RPL19 LIMA1 EZR MRPL21 RPL35 CORO7 FANCD2 KIF3A GTF2I NAP1L1 TOP2A PCBP2 VPS26A MBD3 TAGLN2 GLRX3 SF3A3 SZRD1 PA2G4 RNF121 ANKHD1 SORBS1 TSLIG3A FHL1 SH3GL1 BCAP31 DSG1 RUVBL1 GATAD2B SRP54 CAPZB SRRM2 TBCB PDS5A CEP170 RCC2 PRKDC ADSL RRBP1 ACLY STAT3 PHIP IPO9 IPO5 ACACA EXOSC2 CCT8 SMG7 UPF3B RAN RPL18 ATP5PD DHX15 BIRC6 TXNRD1 AP3D1 ENO1 DIDO1 STIM1 SNCA TPP2 SF3B2 SPAG9 DUT DDX56 DLST CCT7 RPS23 RBM25 ATP1A1 ZC3H15 SART3 ECPAS GYS1 SBNO1 YWHAQ HSPD1 CAND1 BCLAF1 MAVS HSPA8 ZNF687 PUM1 SLK CNP NOP56 NAE1 COPG2 ZNF207 NUP50 SRSF9 FLOT2 PCCB LMAN1 NUMA1 CARMIL2 SMS AP1G1 MAP4 CCT3 MYO1B CAMK2D PSME3 ZMAT2 CASP14 NDUFS7 ASCC3 ATP5F1A ABCD3 CLIC4 MCMBP API5 NUDT21 TARS1 PDIA3 MRTO4 EPS15 GDI2 RPL12 SMARCA5 PPP1R10 SNW1 SAP18 WDR77 TP53BP2 XAB2 UBE2M USP10 RPL27A ERBIN UBAP2 RPS16 CHD1 TRIP13 EIF4E RAD50 GANAB TIMM50 RPA2 DSTN NECAP2 PTCD3 PFN2 PDHA1 NAT10 CYFIP1 ELAVL1 CHCHD3 PCID2 VDAC3 CCT6A RANGAP1 HNRNPF DIS3 AHSA1 ISYNA1 BUB3 RPL35A TCERG1 JPT1 SRP68 RPS20 HK2 ZNF638 PDCD5 SF3B3 SNX6 UBR4 NKRF EML4 RPL31 TUBB6 WASL SHMT2 PRKAR2A LPP RECQL CIAPIN1 SYNE2 PRMT5 RPL23A PGD TLN1 FBL POLR3F EEF1A2 NUP54 XPO7 PCNP HNRNPU ABRAXAS2 NSF U2SURP SF3A2 STOML2 SLC16A1 H4C1 TCP1 UFM1 PES1 PSMF1 VIM OGT RBM39 ERLIN2 PMPCB PFKM PEX5 SYNJ2 GNL3 SFPQ CLIC1 MACROH2A1 HSPA9 GGA1 XPOT MYO6 ASNS MCM3 RBM28 KPNA3 DPYSL3 NTPCR RBBP7 SURF6 LRRFIP1 PRPF4 SMARCC2 IQGAP1 COPS2 NUP155 RPAP3 EEF1D CNOT1 STUB1 CNOT3 HSD17B12 SKP1 PSMC4 TPM4 DNM2 KIF11 RPL21 LYPLA2 CKAP2 ORC3 DDX18 HNRNPD POP4 EIF4B ATP6V1H PSPC1 SHTN1 YLPM1 PSME3IP1 CHERP PGK1 PSMD12 APRT MCM5 SNRPF NOLC1 RPS15A KIF4A HMGN1 TACC3 HSP90AA1 SNRPD1 GIGYF2 OCRL SERPINH1 TNPO2 TNPO1 TDRP GMPS PARP1 YBX1 SF3A1 SDC4 RSF1 USP14 FLNC UPF1 DDX5 RAB5C TTLL12 SPTBN1 GAPDH YWHAZ TRIM28 GOPC MINK1 FXR2 RPL32 ZC3HAV1 DARS1 KHSRP STT3A LBR PCBP1 DNAJA1 AFTPH STAM MAD2L1 EIF4A1 ARHGEF7 RPL8 SPART RPL36 FMR1 SMC1A PRPF6 SART1 TUBAL3 RPL17 H1-3 SRPRA FUBP3 ACTR3 UTP18 MYBBP1A DDX17 PDCD6IP RTCB EIF4A2 RPS12 TBK1 TARDBP PPP1R15B TOMM70 HACD3 DPYSL2 G3BP1 CTTN EIF4G2 ATXN2L PEX14 LARP1 ALDH18A1 PABPN1 RPL7A SRP72 SEPTIN9 IFI16 AMPD2 DCTN1 TXLNG SYAP1 TNRC6B RSL1D1 USP11 TRIP4 FLNB ACO2 STIP1 BLTP3A PRPF40A SFXN1 ARF4 AKAP8 SSB EDC3 YTHDC2 ACP1 ETFA TPI1 ELMOD2 CBX5 ARHGEF2 ARPC1A RPL9 XRCC6 RPL3 CYLD DLD PELP1 PRDX4 RTRAF TRIM33 RPS14 PRPS1 WDR83 CFL1 PSMD1 PGM3 ADSS2 MSH2 IRS4 EXOSC10 RNH1 ALMS1 EIF2S1 GEMIN5 NOC2L MCM2 SBDS RPL5 KHDRBS1 PSMD4 RPLP2 CSE1L SNRNP40 FERMT2 CAPRIN1 SCRIB SEC23B TUBB4B RPS25 VAPA AZGP1 NAA10 SRM PUF60 RPS27 PPA1 CCDC6 RRP1 HSPH1 MCCC1 DYNC1LI2 PLS3 GPS1 RPL13 AP1M1 EIF3J RPS6 KIFBP PRRC2B VAPB LUZP1 WDR1 NXF1 RRM1 TUBB2B NUP205 POGZ GPATCH4 AMOT PCM1 SORD WDR43 RPL13A LTA4H SUCLA2 FNBP4 H1-4 VARS1 HSD17B10 OCIAD1 SPATA2 CLINT1 CDK4 DDX50 HNRNPH1 VDAC1 AGFG1 AGO2 ITPR3 PGAM5 VCL VPS29 TUBB CSTA SEC11A KIF5B CUX1 DNAJC4 CAPZA1 TXNL1 SMG1 ACTN4 GCN1 PCNT EARS2 ACAA2 RPL22 SDC2 ETF1 SSR4 RPS3A CAD EIF3A HSPBP1 PDLIM5 AARS1 MTHFD1 ATAD3A XRN2 CDK1 AKAP8L CSNK2B ADD1 DNAJA2 ZC3H14 CEP85 STMN1 LPCAT1 DHFR SRSF4 EEF1G MSH6 CNOT8 IK VDAC2 PRRC1 USP7 UQCRC2 TMEM33 PRMT1 RNPEP EIF2B1 ATXN2 FASN TPX2 RPL23 PPP1CC RBM15 SMC4 ELAC2 HPRT1 ATXN10 PPP1CA AIFM1 FSCN1 EIF3B MYL6 RPS13 MCCC2 EIF3I UPF2 STAT1 IARS1 CNN2 MDN1 HNRNPA2B1 YWHAG CBX3 MRPL44 MCM4 CSDE1 BOLA2 ATP2A2 ZFP91 SURF4 HDLBP HDAC2 OTUB1 SNRPA1 KIF23 PFKP HNRNPA0 RPL4 RNF214 THRAP3 UQCRC1 NARS1 C1QBP ZNF598 DIAPH1 PREP FARSB STAG2 INCENP SRPRB CARM1 RPL24 TNRC6A CLTA PRP4K CBS DHX38 H1-2 SRRT CUL2 KDM3B DDX46 CCT2 HM13 EPB41L3 HELLS KPNA2 TBCE MYH10 SON SND1 HELZ SEC24C FTSJ3 SSRP1 STAU1 HSPA4 RPL34 SAFB SYNRG NUDC CDC5L DCTN2 UBA1 NEFL S100A9 CPVL HNRNPR SF3B1 GRWD1 TFAM PSMD3 SLC25A3 VPS37A CCNB1 ACOT7 DDX6 SMC3 DHX29 DDX39A EIF3D KIF3B COPA CHMP4B RPL15 CEBPZ IGBP1 HDAC1 SQSTM1 IMPDH2 ALDOA CMTR1 RUVBL2 RANBP2 YWHAB SMG6 HNRNPAB FAM120A COPB1 HBS1L DIMT1 NCAPH COPG1 INA SLC25A13 AGO1 LARS1 RTN1 PSMC2 CD2AP RPS27L POLR2B NUCLEOLIN DHX9 AAR2 PRPS2 ATP5F1C ENSA ARFGAP1 RPN1 TALDO1 PPIA BOD1L1 ARCN1 SNRPD2 CHMP2B NOSIP NUP133 HSP90AB1 AP3S1 ACTG1 NDC1 RPS3 MCM6 PSMC6 CPSF1 GFPT1 LTV1 RBM14 AURKB MTDH PRRC2C ASCC2 PTGES3 RPS9 TOP2B DYNC1H1 MYH9 CCT4 EEF1E1 NPM1 XRCC5 PRPF19 SERBP1 OAT FARSA LDHB EIF5 LSM14A HSD17B4 ATP5PB ABCF1 EMD RPL14 HP1BP3 ABCF2 CKAP5 EPS15L1 IRF2BP1 PHB2 BRCA1 PC AHNAK CALD1 PPP4R3A PDAP1 DOCK7 AHCYL1 IDH3A NELFE STRAP CHORDC1 SEC23IP DNAJC7 FUS HNRNPUL1 PCMT1 RPS5 TBL3 PABPC4 MTA2 RPL7 DHCR24 KPNB1 KPNA1 MAPK1 XPO5 RPL38 PSMC3 SRSF3 MRE11 TTF2 NOP58 TXN HAT1 NUFIP2 GTPBP4 FLNA IPO4 DDX42 EIF3E EEF1B2 TES DHX30 PCCA NCKAP1
